Gene lists read by software from the paper's tables and supplementary files (Rummagene). Names were converted to human gene symbols, whatever the organism studied; row order is not kept.

Genes (723): CRABP1, FAS, TCF21, PTPRR, NFYC, APOA1, LAMB2, AKAP4, MUC1, SIAH2, RGL2, CD109, CCNG2, KCTD17, TPCN1, SMPD4, KIF14, PPP2R1A, FGFBP1, KCNJ4, EIF2B4, SUPV3L1, PGM1, ACTN4, SENP1, SOX4, NCAPG, NEDD4, SLC38A2, MAP3K11, CTSV, NFKBIA, PPAN, SPAG5, IDH1, KLRF2, SP100, TNFRSF1A, RAPGEF3, CNTN2, H4C3, SUCLG1, SLC25A6, H2AC16, CAD, GTPBP4, VEGFA, PAX3, PPP1CC, MME, YES1, E2F8, SLC5A2, DNMT3A, RBSN, QKI, DNM3, ADAM17, AP1G1, RACGAP1, WIPF1, EZR, TGFB2, MYLK3, CBX3, SLC7A3, SLITRK3, RNF128, ADAMTS8, TRIM27, HNF4A, ATP1A3, NTRK2, ATP2A2, FZD1, TNFRSF11A, FGF2, PML, TIMM23, CUL1, GATA2, ARPC5, SLC19A1, IL2RB, ABCA12, SUV39H2, ALG9, LRRTM1, DYRK1B, PORCN, CSF3R, BMP4, HTR2B, HIKESHI, OBSL1, OFD1, WASF2, CCNA1, CP, TAF4B, IFNA10, MAL, SYT14, CAPZA3, GNRHR, PTGES, ZC3H3, DTWD2, PCYOX1, PPP1R12A, PODN, AXIN2, UBP1, SHPRH, MSH6, ATRN, UNC50, THBS1, XPO4, RIPK1, ATP2A1, TEX14, RRAGD, PFDN1, PAX6, PLAU, PLA2G3, LEF1, PYGM, FZD5, MYO18B, MRE11, GDF5, HDAC2, SLC2A5, AGXT, F2, HTR1D, GPR20, CNTNAP2, PLAAT3, SLC52A2, PYCARD, ARCN1, TTLL4, NUMA1, TSHZ1, RPS27L, NRG1, BRWD3, GHRH, CHMP1B, ME1, CYLD, DCSTAMP, NKD1, FOXO1, PHETA2, CMKLR1, ARAP3, PTPN6, WWTR1, LRAT, SSNA1, EIF4ENIF1, PACSIN1, OR9Q1, BRCC3, ENPP7, SLC17A3, PALM, CEACAM4, LEP, ANXA1, WNT2, LYZ, FCGR1A, OPTN, SRD5A2, SALL1, CPEB4, NPLOC4, RHOA, TNFSF9, WNT1, CACNG5, POLR2B, CDON, IGF1, HDAC7, GNB4, SMC3, MSMO1, RRP7A, SPRY2, RORC, AKAP13, PSEN1, COL6A1, GOLGA2, AURKA, KLHL12, POLR3F, MAFB, KLRK1, SCG5, AKR1B1, EPHA4, FRYL, SLC26A6, AP3M1, GET3, FBN1, KPNA1, GAS6, WNT9B, NR3C2, DUSP7, GPC3, MT3, ALS2CL, DMRT3, PUM1, NCOA7, ASIC2, MAP3K7, EP300, RET, LNPEP, AUH, PIK3R4, PAQR3, TRAPPC2L, EIF2AK1, NEK7, ATR, PES1, LCP2, BRSK1, DLX2, ZFYVE9, ATP6V1G1, ARHGEF6, PTK2, SRC, HSPD1, ADGRA2, DNMT3B, PITPNM2, ERCC2, GGH, ANXA4, GRIN1, INS, ACTG2, ZC3H12A, ACOT7, CELSR3, LCK, PLA2G2F, TRIP11, RPS23, FOS, LSM4, PDE4B, ANPEP, PFN1, DIAPH1, LSM11, PTPRJ, UQCRC1, RRM2B, WDR19, TIAL1, CELF4, LYN, PLA2G5, ATP7A, OR8H1, NPHS1, HTRA4, DNAH7, FABP9, IMMP2L, SS18L1, FIGN, MRPS12, JAK2, OR4D11, DDX6, MKI67, PSMF1, SLC4A2, HFE, HLA-E, SLC6A3, PTEN, PDGFRB, PI4K2A, PDCD10, NPPA, MFAP4, UGT1A7, KMT5B, RP2, CDC25B, ILF3, CCNC, SIRT1, MEIS1, MECOM, TRPV1, RPLP1, NPY2R, BAK1, PSMC1, PCLO, SQSTM1, PTK7, PBX3, DAB2IP, ALDH18A1, OVOL2, ADAMTS5, TOP2B, HSPH1, TJP2, UBE2D1, OAZ1, VIL1, RAB3IL1, IL23R, MMUT, SLC22A31, STRA6, SERPINF2, CCNA2, PLA2G4B, MTCL1, INHBB, SMC5, SEMA5A, CRKL, POC1B, MAP7, NLGN4X, GOLGA7, HERC2, MMP14, CD44, AGTRAP, CLU, GRIN2B, SERPING1, ENTPD6, NDUFA9, TNFRSF13C, DHX36, CTNND2, MDP1, PSMD1, RAB14, ERAP1, UMOD, ZAP70, PREX1, PIN4, ATP2B4, PMVK, BMP7, PAX1, NUCB1, ATP1A1, RHOG, MSX2, FGF5, IGBP1, UBA52, AGT, SRI, PLK1, CORO1A, HOPX, IFT27, WRN, TACR1, ADAR, RPS27, MAN2A1, RPA1, STUB1, NOVA1, FGF8, TMEM38A, CRABP2, LOXL1, SLC1A7, TAL1, RRM1, OR4C45, MOCS3, GNAS, MASP1, PRKACA, MLYCD, CDC42, TUT4, DEFB110, ZFYVE26, THRB, XRN1, CD84, CCL2, ARHGEF4, IL4I1, LCE3D, PRKACB, ATP4A, ATP8B1, PRDM2, YKT6, CHST9, SYNPR, STAMBP, GLI3, SFRP2, FBXW7, TRAF3, FGF20, RRM2, EGR2, THOC5, SLC5A1, BAX, TBC1D23, UBE2F, CHRNB1, EPAS1, TPR, DHCR24, SMTN, WNT5A, RBM4B, ACE2, MRPL55, PIAS1, ETFDH, HMGCR, F11R, LYST, MYBL2, ERN1, LIF, PRKD1, PRKAR2A, HSPB1, NLRC4, C1QTNF12, RSF1, PRDM11, PCOLCE2, MATN2, NEUROG1, WWC1, RARG, HMGB1, POMC, TK2, TSPY3, NEUROD2, CREB3L1, PHF21A, SLC4A8, BYSL, PCSK9, JUP, PNP, H4C4, HOXD13, MRPL9, MSH5, ANKRD1, F8, GSTP1, SEC24C, ZBTB7C, KIF2B, RHOB, NOS1AP, GNAI2, HNF1B, APP, UBE3A, SCGB1A1, DDB1, PWP2, CBLL1, RXFP2, PTK6, VAPB, BECN2, KIF22, MIF, RHBDF1, CERT1, CYP2C18, TNFRSF9, CSNK2B, HNRNPA1, GPT2, MED1, C2, HOOK3, SH3GLB1, MRPL16, TGFBRAP1, NDNF, TNFRSF10B, PFKL, ATM, ULK2, DMRTC2, PLXNA1, CREB3, DHX30, DCN, MAPRE3, CENPA, ITGA11, TTPA, CUL3, TIMM13, HCRT, KCNMB4, PKN1, IRAK2, MAP1B, RILPL1, MRPL48, STX19, ALX1, GPR26, DLG2, CHST5, SNCA, VPS26A, MTOR, ANGPT1, FRG1, TBC1D10C, RPP30, ARHGAP32, SFSWAP, KCNN1, WNT3A, ARHGAP24, ADAMTS12, CARM1, ANAPC16, OR5B2, NBN, MAPK1, CTSH, CASP2, CNTRL, FBXO11, FKBP4, TGOLN2, PNPT1, INPPL1, BCL10, ITGB6, RAB7A, KDR, ADAMTS13, PTK2B, PSMB6, VAPA, PDLIM5, RAB3GAP1, NR1H2, ATP5ME, CAPN1, PTGER3, TNS1, CLSTN3, CCDC22, IGLL1, SORT1, RASAL3, CHP2, AMOT, ITGB1BP1, HEY2, ISL1, SMAD7, ACP6, MBP, TMPRSS4, GOLGA5, SLC60A2, CYP20A1, NLRP13, SLC25A25, ZNF580, MAP2K6, UBE2N, LMTK3, CPOX, APOE, NSG2, ANKRD2, KCNJ13, IMMP1L, RGS14, PHIP, LIPC, CHMP4A, RPL19, MEGF8, CUL4B, DCTN2, ELF4, EXOC4, OR10A4, RPS6KA2, FGF10, CACNB4, OGN, OR56A5, RAD50, ING2, FBXL2, NOTCH1, RNF121, GUCY2D, UBE2C, FANCB, ADGRB2, USP22, FGFR1, NRCAM, SPARC, ASPM, HLA-DRA, A2ML1, TMPRSS11E, SHQ1, BMP6, NKX3-1, KCNC2, CCNE1, IHH, NCOA3, KIF11, PTPN11, LAG3, C4A, SAA1, TWF2, IL12B, TNFRSF21, MCCC1, GPR55, CBX2, CEBPB, SGCZ, EDN2, NDFIP1, CSNK1A1, SCN1A, MTRR, KCND2, PICALM, SPHK1, NR1I2, PLBD1, PPP1R10, SCN1B, PCID2, ARNT, PPARA, SLC25A33, AAK1, PIDD1, HRG, KCNQ5, UBE2I, CDKN1C, FGF19, DHTKD1, LAMP2, STARD5, GDF11, EYA2, SLC6A4, CDC37, STOML2, DIXDC1, CXCL5, LLGL1, GEMIN7, PGAM2, NKX6-1, CMKLR2, H3C1, CFL1, LHB, HDAC11, VAMP2, TENM2, RAP1GDS1, H4C5, PIK3CB, PIGW, SLC27A5, DNM2, SLC29A3, SERPINF1, MARCKS, SLC6A11, HOXA5, OR8G1
Column: pone.0200003.s006.txt--Unnamed_214

Genes (714): LRRC45, CADM1, HLA-DRB4, NTHL1, RANBP1, AKT2, RXRB, IL22RA1, IL6, TRIP6, SLC2A13, PSPH, OR9Q2, CACNA2D2, CDC25B, CETN2, ASPM, CARTPT, RIMBP2, CDK5, COX7A2L, GINS4, TNFRSF1B, JUND, IL31RA, GLP2R, UBE2G2, SLC26A2, CXXC1, PRKCE, TBC1D8, APOBEC3H, KRT6B, GC, RAF1, EPYC, ADAP2, FOS, PABPC4, IL10, ZMYND11, ATF3, RPS4X, SATB1, FOXH1, TFAM, CHST5, OR6Q1, MACROH2A1, EGR3, SHC1, AP5M1, ARHGAP19, CPLANE2, MYBPC1, NUTF2, OPRD1, CARD19, MAP3K1, MAPKAPK2, SETDB2, HMG20A, E2F7, CD24, SLC19A1, RNGTT, MYF5, SCAP, CSF3, LIFR, UMOD, RASA3, PTPRB, LTB4R, ASF1A, CDKN2C, NSF, EPM2AIP1, LIN7C, S100B, FOXN1, BMP15, THY1, GABARAPL2, UBD, EXOC4, SAMHD1, CCL4L2, CCL2, CSNK1A1L, MDK, MTOR, HTRA1, MAPT, RNF40, JAM3, CHRM5, SOX8, FGF21, PIM3, DYNLL1, SLC12A4, TBC1D20, TAF9, DECR1, SMAD5, MAN2B1, CLCN6, RPS6KA1, CD80, LGMN, SLX1A, MYBPC3, MAU2, GJC1, LMBRD1, CCDC8, NUDT4, NR0B1, TBX2, TRIM63, BECN1, IPMK, ANAPC11, ARHGEF26, ASAH1, CYB5R4, IKBKE, CPNE1, GCH1, WFS1, NDUFAB1, MERTK, KCNJ11, MRPS26, POLE4, SLIT1, BOK, MYO10, WDR36, ADD2, ZNF622, BSG, TMEM59, EFR3B, GDF10, GNA13, ANOS1, FSD1, CDK5R1, KCNMA1, PREX1, MPHOSPH6, TRIM62, PRKCG, SERPINE3, ANKRD54, HOXC11, GAPDH, JPH2, EIF2AK4, ARPC5, PRKCI, CYP26B1, MAP3K7, KCNQ5, NLGN3, DIAPH1, AGO1, CELSR1, WASF1, FOXS1, PSMA7, RAB40C, PRKAR1A, SPATA31D1, CCNH, COTL1, LIF, ILDR1, POLR3B, TACR1, NUFIP1, NDST3, HLA-DPA1, CMA1, RPLP0, RPL37A, CDK2, DMRT1, ADPRS, PLA2G6, ZP2, DCAF15, UNC13D, OGDH, MTHFD2L, SETD1A, NSUN5, SQLE, SERPINC1, RASA4, LGALS9, NFKB1, RDX, SLC22A4, SFRP1, SNCA, LIG4, MLXIPL, SNCG, IL2RB, ERCC3, PAWR, CD36, CASP3, SLC2A2, CEP41, PRKN, CRISP3, TUBGCP6, COPB2, AGT, RSU1, STC1, PTPN6, CHCHD5, CCT3, FBXO22, PRPF40B, PTN, CHRNA6, ST3GAL6, SLC34A1, IQCB1, APBB1, FGF10, TNFRSF1A, CASQ2, CCAR2, NPPC, IMPACT, BRD4, CHEK1, DNTT, HOXB4, INO80, GATA3, HOMER2, NFKBIA, AXIN2, LATS2, CFB, CCR1, PRDM12, ZNF326, PDZD11, ST8SIA5, HDAC3, ZNF268, PIP4K2A, SCRIB, THRA, HAVCR2, LTK, DAPK1, NAPSA, EPHA4, SOX17, UCN2, DOCK1, RFFL, ATIC, COL5A2, PTGER3, TMC1, CACNA1D, TMEM129, CREB3L1, EIF2B5, WNT2B, C5, CHFR, KCNJ2, ADAM2, ATP7B, CHMP5, MCUB, TST, SERPINA4, GSS, BTRC, FOXO6, ITGB1, OR5B12, WAPL, VPS4B, LVRN, UBXN1, VPS11, RNF31, APOA1, ASPN, ERN2, OR4D9, FOXF1, ZHX3, SPAG9, RPS15A, BCL6, GABBR1, MDFIC, MAP2K6, HSPH1, RAB6A, ELOC, MAP4K3, LHCGR, GABRR1, RPS19, HNRNPU, OGT, RUNX2, PARP1, NRCAM, DUSP4, EHMT1, GPX8, PRKCB, SLC27A1, CALR, MYO6, CCN2, SATB2, BLOC1S3, ATP6V1A, PTCD1, CACNA1C, DLGAP3, H2BW1, HLA-B, PTGER4, ATP10A, POU3F2, SERPINB7, TLN1, SPP1, LRRC47, SOCS5, ACAD8, IRS2, BMP2, RRAGA, WDR44, KRAS, TAOK1, CEPT1, ST6GALNAC4, UGT1A5, HAUS6, ANKRD27, SEC13, CCNB1, TOMM7, KIF22, MFN2, YBX3, RTN4, RAPGEF3, CHAF1B, RPE65, TRAPPC2, RAD51C, ESRRB, UBE3B, MAGED1, TFCP2L1, LIPF, IFT20, WWP2, PSMB7, ANAPC5, HCN2, AEN, BMPR2, RANGRF, MYO1G, YWHAB, CEP135, ARHGEF1, NPTN, CYB5A, ZC3H12A, MUL1, LHX3, IRAK4, HAGH, SLC9A1, RAB1A, SNAI1, GPR3, CCT7, TRPA1, GPX1, PKN1, KREMEN2, STX1B, GPI, PRG2, REP15, BNIP3, EMC7, LPAR2, PTTG1, PPM1F, SLC35B4, LRRTM2, TRPC1, PLCG1, ARL6, ACOXL, DNAH12, SNX33, ERCC2, HNRNPK, SELENOK, PTGS2, YWHAQ, P2RY11, PRELID3A, FGF20, IFNB1, TPM1, ACSF2, INPPL1, DRAXIN, C8A, HRH1, SLC25A1, BCL10, NOTUM, AIF1, CDK9, DISC1, GCM1, GCK, BIRC3, STK11, GDF3, LUM, LDB2, CTNND1, NCOR1, SFTPD, JAK3, ITGB2, ACP3, ADCY2, CDK5RAP1, DDC, EXT2, ENG, C3, MMP14, SCN1B, SULT1C4, PLCB1, SASH3, S100A8, NRP1, UBE2B, S100A13, EFNB1, PIEZO2, ATP5PD, BRCC3, CAV2, HNF4A, GLB1L2, ACSS2, RPA2, PDGFC, IST1, PHOSPHO2-KLHL23, MACF1, GABBR2, ITK, NPM1, SLC6A19, POLR1G, GNAT2, MFF, ATP5MC3, PDCD6IP, GTF2F1, ITGA4, MAPK1, NIPA2, ATG4B, HRAS, TP63, ZNF384, TRAF3, ALK, GRID2, RSPH1, MAPK3, MLYCD, TNIP1, GOSR2, MAPKAP1, RPL13, CDH9, NRG2, CALCOCO1, KCNB1, ANGPT1, PRPF19, PRMT1, ABLIM3, SLC1A6, GPM6A, USP1, CDC42, DUSP8, CACNA1A, HGF, CLEC6A, PSMA4, CCT6B, CDC25C, LEF1, TBXA2R, STXBP5L, PLXND1, MCOLN1, VAX1, HEYL, NME2, FUT4, VPS41, FRS2, RPH3A, UTRN, CMTR2, GNAQ, DLG1, DCSTAMP, NFIB, NPY5R, KIF1A, TMEM225, BARHL2, EDAR, E2F1, NR2F2, RPP25L, GSPT1, SLC25A11, RAB14, AMIGO3, SRD5A2, FABP1, RAB13, SOX10, OPRL1, DCAF12, ALDH1L1, FGFR1, CD28, TSPY10, GIPC1, RELN, ESRRG, ATG3, RARA, PIK3CA, RFK, OR52M1, PTGIS, VASP, RPL36A, APP, PFDN2, PPP2R1A, LRRC38, CEP63, ARHGAP11B, COL7A1, POLR3F, ABRA, DEFB112, SPTBN4, B2M, AACS, KCNQ4, SHH, CCL21, HTR2B, GHRHR, CMKLR2, IFNA17, DNAAF19, CYP4V2, PDCD5, NOS1, KIF18A, CFLAR, DNAH7, BUD23, SLC8A1, TGFA, OPN5, CAPRIN2, KCNE5, PDE4D, OR51F1, ARFGEF3, FZD7, AIPL1, MRPL12, CXCL12, LHB, FXR1, WIPF3, PTK2B, HIPK2, CD74, CAMK2N1, CITED1, AP1S3, HAUS1, GPR19, SYVN1, EIF2B3, APBB2, FKTN, CADPS, SH2D1B, CYP27B1, IFITM1, BAD, CYBB, C1orf52, SLC37A4, PLXNA2, PCDHGA6, H2BC9, KCNJ1, UTP14A, AJUBA, SEMA3F, ANO6, DNMBP, GPS1, GPAM, LZTS2, HTR5A, HERC2, IDE, TRIP4, RAPGEF4, SNTA1, TEN1, P2RX6, OPRM1, KCNAB1, CIMAP2, KCNIP3, FZD10, PVR, TESC, CORO1C, PLEKHB2, AGXT, ACAT1, PIK3CG, AGTR2, EGFR, GPAA1, FHOD3, HSP90B1, GAS2L3, PHPT1, OSR2, OPN1MW, ACER2, TOPBP1, CXCL6, NAE1, BUD31, RAB5A, VCAM1, COQ7, WNT3A, RPS24, GPR37L1, UCN, SVIP, SPIRE2, L1CAM, DUSP11, PIGW, MEGF11, PTPRC, IFNG, MVP, ST8SIA3, CCL17, TPO, DNAJC7, MBD3L4, SPNS1, DNM2
Column: pone.0200003.s006.txt--Unnamed_215

Genes (723): HR, RPA2, NDUFB11, HACD2, SYT7, UBQLN1, RBFOX2, PDE2A, KIF14, PCYT1A, DHX36, CCN2, C2CD2L, NLRC4, ASIP, TRAPPC9, H2AB1, LHX8, PSMB9, WDR75, PITPNA, ACTA1, PSMC5, RRAS2, PTGR2, DDO, CD79B, PTPN7, OSR1, SEMA4G, CACNA1A, PSME4, PML, RAPGEF3, ACSBG2, TYR, PACS1, CORO7, TRIM32, LMOD1, PLA2G4B, CD7, MOGAT2, DUSP3, UCN, KIDINS220, CHGA, NPFF, RAB40B, RAB27A, SLC43A1, NMT1, CA2, BMP6, HTR5A, KITLG, RPL30, AGER, MESP1, DAXX, DCT, RASA1, CAMP, GFPT2, PIKFYVE, CDKN1B, PTK2, MED21, LILRA2, CREB1, UPK1B, ARHGEF1, CDC7, MAP2K7, SPTBN5, ERCC1, PPP5C, SENP5, CREB3L2, PRKCE, WDR36, NAGLU, PRKAG1, NOD2, ESYT1, BMP10, RCBTB1, C2CD4B, NHEJ1, GPR12, ACTN2, MRM2, ALB, PNN, SIRT1, GALNT3, PPIE, SNAP23, OR10G9, SEC61A1, IFNAR1, CAPZA1, ZC4H2, GATA2, C5AR1, PDE4B, TRIM8, CBX2, PRKAA2, HUS1, KCNAB1, KLHDC7B, PFDN4, MCM3AP, PIK3R1, PPFIA2, TNKS2, NR1H2, NDFIP1, STAT6, TTL, ETV4, LFNG, ACAD10, ZMYND11, PSMB8, ATXN2, CXCL9, SYNCRIP, MCM3, PSMD9, ZNF451, ZNRF1, OCA2, MBL2, ITGA5, GNAQ, TMPRSS2, GPRC5A, CAV1, NLRP12, PDGFRA, NR5A1, ZSWIM2, KIAA1549L, NTRK2, ABI1, TCHP, PIGV, RASSF2, SPTBN4, SLC35B3, DEFB113, GEM, RFC4, RABGAP1, FASTKD5, KCNK1, FAT4, EGR3, HPGD, MAP1B, FOXP2, TXNDC8, SLAMF1, GABRA3, MMP13, DUOX1, ARHGAP11B, GABRA5, FEZ2, H3C1, PRCP, MLEC, E2F1, TNFSF15, AMACR, UBA52, OR5AN1, RALYL, IFT122, DAG1, SPSB2, NEUROD2, HEATR1, EGLN3, CREB3, PEDS1-UBE2V1, SCX, WDTC1, SLC26A6, ASTL, RPL14, TDRD7, CCL5, NKX2-5, PIK3CA, AREL1, ABCC6, GAS2L2, PIWIL2, WNT5A, COL1A1, CKAP5, FZD5, ATP11A, ANO9, TIMM10, NOTCH3, KDM1A, THBS1, LCT, TSSK6, NCOA1, MYH9, RPS3, ENPP3, CD27, ACACB, PNPLA7, SOX11, ARHGAP9, CACNA1S, OR10A2, KRT17, TCF3, SHC2, SETX, SERPINA6, OR1S2, YBX1, SLC22A17, AGT, MTNR1A, CCDC120, PINK1, COL27A1, BHMT2, NR4A3, TAL1, FDPS, CRTC3, TEX101, OR51B6, FABP3, SPAG16, SLC25A33, ABL2, PDCD2, PCDHB16, AREG, NKX3-2, UBE2E1, ABL1, DLG4, PRR5, CIB1, EIF3A, MEF2C, MRPS18B, FZR1, WFS1, RAP1GAP2, DOCK7, SGCZ, ZFP36, OIP5, PIP4K2B, CBX1, FOXL1, ATP6V1G3, CLCN2, PRSS2, RAB1A, TGFBR1, FGD2, GORASP1, RPL18, COL4A1, PSMD3, IL12RB1, HOMER2, WNT7A, EPHB2, PTGS2, KDF1, ADD1, CACTIN, SUGP2, COMMD1, ATG14, LPIN1, RARRES2, CCR6, SERPINE1, CGAS, ITGB3, RAPGEF2, SLC34A2, EGF, LIMS1, ULK2, HMGB1, TACR1, WAC, COXFA4, ZNF253, CHUK, ACIN1, MYO5A, MARCKS, SEMA5A, IFI27, PSEN2, MCM4, PROK2, NTSR1, FKBP1B, CADM1, ITGB2, MDM2, LSM1, SYNE1, NFKBID, ZBED8L, CR1, PSRC1, GSTT2B, UCP3, CTSK, RNF112, ACHE, TGFB1I1, CCNK, NR2C2, PFN2, XIAP, GOT2, VNN1, PHF12, POR, HCRT, MYH13, SLC2A2, ATRX, KCNH8, SUN5, PER2, PELI1, SLC15A3, CYBB, MGA, AIDA, SQOR, ENG, IFNG, CYLD, TIMM8B, SMPDL3B, HGF, CCND1, BAK1, KCNE1, ERO1A, CNTN1, DDX60, SETD7, UBD, CARD16, PPP1R3E, HSF4, ANAPC7, GDF2, SLX1B, SERPINF2, SYCE3, SLC44A3, MSH2, PGM5, TLR3, TAS1R1, SPACA1, SFN, SKIL, KCNAB2, KIF26B, POLR2K, FXYD6, SYNE2, IMMP1L, TRPC6, FOLR1, LRP10, TCF7L2, PPAT, LPCAT4, BMPR1A, UNC119, WASF3, SOBP, AQP3, GMEB1, TRIM38, LTF, P2RX5, AKAP9, TAC1, TGFB1, ZMIZ2, DNAJA3, SHH, CNOT11, CDH1, SEMA3G, ATP2B2, PTCH1, DUSP6, CLDN18, ZDHHC8, GTPBP4, ELOVL1, SMAD5, SRSF5, TEC, DOLK, TNIK, NTAN1, CHMP4B, SULT2A1, PSMA4, RAE1, STXBP2, TSC1, BANK1, NFX1, MMP11, CLCA1, SEC14L1, RPL35A, FUT7, CSF2, PLG, IL2RA, STX6, GAS6, BRAF, ADRA1B, KASH5, ARFIP2, HOXB7, ZNF16, UGT1A6, PTGFR, EREG, PLK2, PHB2, VAMP7, RPA3, PHC2, ADCY8, CCAR2, MTHFR, IFNA16, CHMP1A, STAB2, CLDN23, RNF121, INPP5F, TLE1, ADNP, TLR7, PPP1R1C, FRK, AIMP1, MAS1, STK40, P2RY1, IKZF5, RFWD3, BCL2, TUBD1, IRAK2, LEMD2, RPS5, DNAH6, SMO, LMBRD1, INTS4, NTS, CYP51A1, FGF13, TPX2, ARID3B, SLC12A6, TBX21, FOXC2, IL15RA, ADCYAP1, MASP1, PLA2G4E, HMGA2, EPHB1, ABCB1, ADAMTS12, RHOQ, RXRG, PDZRN4, GCN1, CHRNA10, PRKAA1, LAMA5, PRDM4, DXO, MYRIP, SCARB1, P2RX4, SYT1, UQCRC2, ACP3, EXOSC3, RPS25, NONO, RAB27B, KIAA1586, DMD, KCNH1, APOB, PFAS, CDS1, DDX31, IL7R, CAV3, SPAG9, PIP5K1C, INHBA, LUC7L2, RBPJ, HSP90B1, PLAGL2, CNST, PTDSS1, NRL, FZD4, PTGIS, TSSK1B, ATP1A2, MAGI2, C1QA, RHOG, RPL9, PSME3, ANXA5, BCL11A, ITGA2, GPRASP3, BARHL2, JMJD6, TGM2, PLEKHA1, MAT2A, TACC3, PPIL3, PITX2, EBF1, CDK5R1, FOXL2, TMEM64, GBF1, SMARCA4, REG1A, H3-3A, TOX3, KDR, TRIL, CCSAP, TAAR5, PYDC1, OR10G8, NUDCD2, SLC17A8, OGDH, CHRNA7, PIK3R6, PRKCD, ADCYAP1R1, EFEMP1, UQCR11, PGBD1, PPIF, MANEA, GPC3, OCRL, CDH13, PAK1, PLXNB1, MRTO4, YWHAG, OR10A4, LRRC70, AVPR1B, NKD2, RAB31, EIF2B2, MCFD2, THRA, UVRAG, ARC, FBXO38, RREB1, CLEC4E, GRIN1, DMC1, MYL2, PDHA2, LILRA4, CDC42BPA, CUX2, BBOX1, PPM1D, MBD1, EPN1, SCN1B, SLC39A10, ANKRD17, ADORA2A, EZR, APLN, TRPV4, SCAMP3, OSBPL8, S1PR3, UBASH3B, SPX, PRSS55, S100A8, ATF5, MAD2L1, ABCA2, BRD4, FEZF2, PPP1R12A, IL7, CALM1, FLVCR1, H3C15, TNFRSF9, PLK3, CPS1, TGFB3, GUCA2A, RTP2, CDKN2B, CALHM3, KMT2E, KATNA1, CAP2, PAFAH1B2, CD24, AKAP7, GRIN3A, SGCE, ARHGEF10, KRTAP5-10, VPS26B, KIF12, RGMA, ENPP7, PPY, IL15, GSK3B, GRIN2D, RAB6C, NME1, KNDC1, IGF2, FUT9, HTR3B, MALT1, H3-3B, IQUB, FNIP1, AHSP, BBX, AMT, PLA1A, SNAI3, CNOT9, HDAC1, TRDN, TNR, PKIG, WDR12, CBFA2T3, SART3, SRI, LIPT2, SHANK3, EXOC3L1, RGPD3, PRELID1, DIRAS1, SMC5, ARHGEF11, TMEM100, KCNE3, GNAS, ASIC2, NPM1, XCL2, PLEKHD1, HM13, SAE1, TOR1A, HOXD9, ADRB1, BAX, CD34, SH3BP4, SLC6A1, FFAR4, HMBS, GHRL, ADCY5
Column: pone.0200003.s006.txt--Unnamed_216

Genes (711): HAGH, SLC46A2, UBB, RFX2, MCTS1, CLASP1, FERMT1, CYBA, TGFB1I1, RNF2, RO60, FER, COA6, IL38, RAPGEF2, KCNQ3, SBNO2, PLA2G2D, PPARGC1A, DOCK4, ESPL1, PPIC, ENPP1, ECSCR, SLC6A1, RNF215, LRSAM1, MLST8, KCNE3, C2CD4C, ATP6V0E1, CDH24, CYBB, HSPD1, MRPL20, PSMC2, ATXN3, MRPL14, KAT7, SIX3, BTK, ACR, RPL39L, RAB17, NLRC4, MUC20, MTM1, SLC35B2, GPT, BAG5, PPDPFL, PPP2CB, HCN3, GABRB1, TNFRSF6B, SH3GLB1, CCDC22, OSBPL1A, RANBP2, PI3, PSME4, PTGFR, ANK2, MID2, GNB4, ZNF420, CDH1, AP1S1, RASA3, CTCF, SEMA5A, SIX4, LPAR2, DYNAP, LIX1, ARL6IP5, WNT3A, NRCAM, PKIA, RANGAP1, CSRP3, YWHAB, TRPM4, SEPHS2, CYBRD1, E2F8, NEDD4, MYOD1, EIF2AK1, SYT9, COL12A1, RNASE2, DAB2, ERLIN2, ADCY1, FBXO22, EVC2, NF2, RNF40, IRF1, ING2, RELA, WNT1, RMDN3, PXN, CTSZ, MYH4, PRKCD, TNIP2, KCNRG, MYB, ACP1, PYGM, CAPN2, PPID, KCNE2, RIPK2, NFIA, PRKAA2, H3C11, FOXO4, DTD1, FXN, TXNDC2, CCDC40, GPI, MPZ, FHL3, CNOT7, WLS, CDKN1A, IRX3, GSK3B, MMP20, FOXB1, SPTAN1, SLC38A2, ENPP2, PRKX, KCNT2, PFDN5, IFT140, NUFIP1, CHRM1, SLC6A3, GDI2, CLTC, ABCE1, BCL2L11, ARFGEF1, SLC25A42, SYT4, NOTCH1, SPI1, SLC22A16, LCE1D, DNALI1, SNX25, CEP162, CD27, F3, ISL2, MUSK, GADD45A, SMARCA2, ARHGAP20, KCNJ11, GAS6, ZGLP1, CX3CL1, ABTB1, NSUN2, SEC24B, DAB2IP, NCKAP1L, RINL, SKAP1, KATNA1, OXTR, SLC23A1, TGFBR2, CAMK4, S100A8, BTF3, UBE2U, RDX, PSMD8, GNAI1, CCR1, GATA1, MAPK9, EPHA1, APOA2, OR4D9, EPHA4, STRN4, DNM2, SPRY2, PDGFC, ALCAM, ATF1, APBA1, ZG16B, TNFRSF11B, FBXO7, SFRP2, SMAD2, RPS6KA5, PA2G4, COMP, ATP6V1F, GRM7, CCRL2, PAX6, GHRL, WNT8B, AXIN2, OR52E1, ACAD8, OR4E1, XPR1, DEFB114, DNAJC3, DNAAF2, GPD1L, P2RX4, MT1B, NOC2L, RHCG, DPEP3, HTR2B, MOB4, AP2A1, FADD, HEY2, PRXL2B, AHSG, PHACTR2, IRAK2, TNFAIP3, THOC6, ACACA, ADGRB3, PRKCE, MAP3K14, SCRN1, RPL37, KIF4B, RELT, SYT7, TIAM1, TPR, AMER1, ATAD3C, NEURL1B, FKBP15, NPW, DVL3, NDST2, TACSTD2, GIPR, KDR, ATP5F1A, TNNT2, KPNA5, PRMT7, SLC8A1, CTSC, RRAS, SRGAP2, GRIA4, NFIL3, CTIF, F2, UBE2C, SHMT1, MRPS34, FMR1, ZIC3, CDC23, SAXO1, NACC2, TBX21, PSMA2, HYCC1, WRAP53, PIGX, NCBP2, ATOX1, SYCN, XRCC3, PLXNB3, SAP130, STX3, CHMP7, SMC1A, PLCG2, PRPF19, ANGPTL4, IFNL1, PRR5, KCNE5, NAPA, MYC, PARP16, WASL, SCARB1, FKBP1A, DCT, DCUN1D4, PTGIS, ITGB1BP1, FGF1, IL6, ICAM1, SH3GL3, KCNC2, SUZ12, ABCA3, WNT10B, MYH9, CYP2D7, FZD6, RPL36, TFB1M, SNX3, IL10, TP53, POU3F3, DLG1, MBP, AMACR, GGH, CHMP4C, ROR2, HNRNPAB, PSMD7, AKR1D1, OR1L6, PSMC6, TMEM79, CACNG4, WDR35, PITX2, INHBA, PINX1, INSIG2, RAC1, ADIPOR2, CLN8, DUSP19, ULK3, TMEM14C, MYOM1, PIK3R2, PALLD, IFT74, HDAC6, RAB11FIP5, SPPL3, DBH, KLHL34, FOXL2, RASGRP1, UBE2J2, HES5, HBB, CARMIL1, AHSP, PMP22, MMP7, ROBO2, PLA2G2E, STIMATE, LMAN1, CYP1A2, PIGA, CENPO, NOS3, CATSPER3, CHSY1, GINS2, DDR2, PRKAR2B, CTLA4, PAX2, NES, ZMAT5, SLC26A3, TRIM25, TDRD7, EZR, TPCN2, CLIC3, LCK, SSTR5, NUDT2, ACVR1, CEACAM1, CAP1, G6PC2, EIF2B4, MAG, SLC2A1, SPTBN4, CCR6, SOD1, CYLD, EPHB2, ABHD5, DIS3, HLTF, BCL2, IL1B, PDE3A, EIF2B5, HCLS1, COQ9, SMAD3, PKP4, PDGFB, FUOM, PSMB9, GLRX5, MAPK11, CHMP1A, IBSP, NDUFV3, BAD, UNC5A, HTN1, BDNF, S100G, SRY, SOCS1, COL1A1, VIL1, RXRA, S100B, DRD3, CHRM4, TEX15, EIF2AK3, WWC1, LPCAT1, DVL1, BIRC3, RAPGEF3, CPT2, ULK2, H2AC11, NPM3, CEP63, NOD2, ADA, ATP1B3, DENND1C, NTSR1, ZBTB32, IFIT3, UBE2V2, ZFP90, SLC35H1, SPHK2, RACK1, KCNH2, TIMM17B, ACHE, VPS25, IFT172, PCP4, DNAH7, UBA52, JPH4, METTL15, MECP2, ANG, TMEM102, IGF1, PALMD, SLC27A1, SNX2, HMGCS2, COL19A1, ELF4, HTRA2, HLA-B, INPP5K, PIK3CG, APIP, CHRNA4, OR9I1, ANXA7, ASPDH, FGFR4, HSPB1, ABL1, LAT, CTNNA2, TBC1D9, TH, OR1S1, APOC1, ZNF830, NARS2, FGB, SNTG1, XYLT2, SLC36A1, ELMOD1, ATP10D, MARCKS, SLC22A9, GNPTAB, MPP1, NKD2, TNN, SLC18A2, KCNJ4, RPN1, PIR, RGS14, ZNF552, ELF3, RPS26, NOTCH2, PSD2, ACTR8, PLAUR, ADRB3, ENO4, FGF22, PLEKHA1, CACNB1, PEF1, PIK3C3, SP100, BAIAP2L1, HLA-DRB1, NME5, SLIT1, CDKN2A, DAGLB, ING4, FLNA, TUSC2, SF3B2, STAT3, LSM11, LAMTOR3, DNPH1, TFPI2, OPRM1, HIF1AN, PLK1, TBX20, KRT73, AVP, FRZB, PTGS1, MYH6, NR0B2, SSRP1, SLC5A7, SYT1, PPP3CA, ARL8A, CDC73, IST1, IL23A, ALDH1A3, SNRPD3, F2R, KLRK1, NOS1, NCOA4, SPRTN, CBX8, NPHP3, PTCH1, NDUFAF1, PSMD6, ASAP3, TMPRSS11F, ATP11B, MAPKAPK2, CDC20, RP1L1, VHLL, ANAPC10, BTRC, MIF, SKOR1, TAF8, UBE2F, SPAG5, SPINT4, JPH3, OR1D2, DGAT2, COQ3, RAB6B, EFNB1, RPS27, APP, POT1, CCT5, LAMP2, TM9SF2, PPIF, RGCC, RIC3, NRP2, TAF9B, ZNF703, SWI5, TIMM8B, ATP6V0A1, IFIT1B, POU3F2, RPL23, TTN, MYH15, CCL16, OVGP1, PRKCSH, SSTR4, SCN1B, SPTBN1, PHF2, OPRK1, CD274, PARK7, LMX1A, NOG, GATC, ST8SIA5, PTGIR, INCA1, NR4A1, RAG1, EFNA5, POU3F4, ADCK2, PHOX2B, CX3CR1, PPP2R2D, TNNI3, KIF5C, RCC2, PLEKHF1, RNASEH2B, ZP3, MCF2L2, TP73, FLOT1, ING3, ARHGEF17, CEBPB, SSTR3, SYCP2, PRSS2, POLR2J, TBR1, LONP2, SLC35A4, SLC28A3, FHL1, PLXNB1, ITPR1, FKBP11, FBXO24, RHOB, RTN4R, ZNRF1, PPARA, SLC4A7, ATP1A2, APCS, SNUPN, EMP3, BDKRB1, TRAF2, IFNGR2, STS, GPX1, ME1, SERPINA1, CORO1A, WIPF2, DCK, RHOA, DBNL, HCN4, PADI6, CDC42, ATP6V1B1, SLC4A1, CPE, CAMK2A, GPR3, UCN2, GLRA1, SLC22A4, CALM3, HSP90B1, CALML6, DLL1, AXL, RNF111, ARF1
Column: pone.0200003.s006.txt--Unnamed_217

Genes (711): ASIC1, MGAM, TNFSF11, ACTL7B, MAPKAPK5, MDC1, NRBP1, VPS8, CHD9, ATG12, ARF6, ABL1, OR56B4, SULT1C2, STRA6, IL7, NR3C2, PUM1, ELL3, PSPC1, PSMC4, PGM3, SCN3A, GRK2, SLCO4A1, ABHD12, CLASP2, TRPV4, NSMF, MCFD2, DYNC1H1, ATP13A2, COL5A1, SLC4A2, EZH2, ANO9, SDC1, KRTAP1-3, P2RX3, SPHK1, SORL1, AMELX, SYDE2, BIRC2, WNT3A, PAX5, SLC4A4, FAS, SALL4, NFKB1, CD24, MAZ, RAPGEF2, INSL6, GNG3, FCGR1A, PALS1, NOTCH4, ZDHHC18, HSPA1L, GAK, NF1, WNT8A, OR6C76, RPS10, BRSK2, NFKBID, CDX4, PPP1R8, LDLRAP1, KCNH1, YIPF1, TMEM100, TECR, GPM6B, ABCC6, GPAM, APC, FAM13B, SPART, ZFP36L2, PDE4C, SSTR2, VIL1, TGFBR3, PSMB9, STING1, BIRC7, DVL2, ENPP1, EPHA8, GBA3, MDM2, TYRO3, KCNJ11, PIGB, ABCA7, GJA3, RANBP2, CHST15, PPP1CC, SDHA, BECN1, LEF1, SERPINI2, IL6, TRAF3, IRAG2, SLC66A1, PSMB10, OR4F5, XDH, DNM2, PAWR, LRWD1, BRWD1, C2, PLA2G12A, TPP1, BMP7, FGF7, NEDD4, PPP1R3B, PCGF5, RTRAF, PLD1, RC3H2, WNT4, TCAP, HCN3, TAF12, UBE2G1, JUNB, FKBP1A, MTOR, NODAL, IRAK3, CARS1, PKD2L1, H2BC18, TUBG1, H2AC13, ALOX12, RAC3, UROS, H4C11, ERP27, CNTF, LFNG, MOV10L1, KIF3B, GPC3, LBH, PRKACB, DUSP21, CCN2, MAPT, TMIGD2, NR1H3, HMGB1, ASXL1, RAG1, CALCR, TUBA3D, HAS2, VAMP3, GALR2, LIN7C, HRH2, SLC39A4, VEGFA, RASD2, TMED5, ABCB9, RARA, TRIM27, MYBBP1A, ASB4, CTSZ, FDFT1, OR10V1, ACVR2B, CYP19A1, CHD1, PSEN1, UBE2E3, ULK3, PHLDB2, ATP6V0A4, WNK3, CINP, E2F6, STAT5B, CIAPIN1, DUSP6, DYNC1I2, SH2B2, MARVELD2, KIF11, SLC16A1, DRD4, JMY, H2AC19, RALBP1, YWHAE, CACNB2, OXT, H3C3, P4HB, TP53, FOXH1, SOD3, MKX, APPBP2, UBQLN1, NOD1, ATP2A3, HYAL3, APPL1, RBM5, VPS37B, EIF2B2, CYBA, N4BP1, ADGRL1, CDK5R2, FN1, CHMP2A, GAS1, BRCC3, EXOC3L4, ATP5F1A, AP3D1, KIDINS220, CSPG4, RNF14, RAB2A, NDUFV1, LCK, AKT2, STX5, TRIM15, HIF1A, USP25, CBX3, DPM1, APLP2, AGTR1, TCP1, GSX2, CAPRIN2, CDKN2B, FZD8, SLC5A10, SRD5A2, ACTR1A, MAP3K12, OR10J4, COG6, FOXF1, GLRA1, STK4, BMPR2, ACRBP, NRXN1, SRI, RACK1, F2R, TMEM63C, LCP2, CHST1, DUOXA1, GPC1, SH3GL2, ASPM, ITPKC, SLC24A2, S100A9, MTHFR, ADCY4, SCN4A, CLPSL1, ACTN2, TNFRSF21, OR10Q1, VPS11, DERL1, HOXD8, CD2BP2, SIRT6, FOXN1, SLC22A31, CSF2RA, GPRC6A, TREM2, REG3G, RPS27A, PDCD7, VEGFD, HOXB8, ERN1, PPM1F, MRPS9, POFUT1, SOX9, NEK10, HEY2, DCN, ASGR1, RPL10A, APBB1, RHOT2, FBXW7, NR4A2, NUMB, COA3, CACNG7, CYP1B1, CYP17A1, EDN3, RPLP0, GRIK2, KCNC2, ARHGEF17, NF2, ANGPT2, MRPL3, NPC2, ATP6V1B2, MMP9, MAPK8IP3, CDK5, RP1L1, FGFR2, RRN3, PLA2G2A, KCNE2, PSMD7, IMPACT, NOX4, VIPR2, SPAST, CMTM7, IL6R, NGF, STAT1, SAP130, NKX6-1, GREM1, HPR, DGKH, EYA4, ERBIN, GOLGA4, IFT54, AP1AR, POLR2C, NUP54, TLR3, RAB27A, CREB1, TNFAIP1, INSL3, NFAM1, DDX54, H2AC4, RAB5B, ACBD3, PLCL2, EGF, MTHFD2L, NEUROG3, ACADL, CABP4, WNT6, HILPDA, TNFRSF25, FBXL5, ALKBH5, ATP8A2, MYO5A, WIPF3, TSPYL5, LOXHD1, GATA4, RAC1, SMC3, MTHFD1L, MNX1, MCM4, NXF1, DRD1, APOA2, ADGRB3, MSH3, USP47, KLF7, BDKRB1, LUM, FYN, ISL1, DEFB115, IL12B, GCG, ATP6V1A, IDO1, GCM1, ARAF, ANP32E, APOBEC1, CLIC4, ANO4, ATG2A, XRN2, INPPL1, NUP214, LPL, H3C13, GRM6, GTF2H1, NKX6-2, ARHGAP36, PLPP1, RAB23, BMAL1, KDM2B, RPAIN, NTRK3, SLC25A23, REC8, CASP1, EXOC8, CATSPER4, LPA, JAK1, DCAF5, DTNBP1, CCKAR, FXYD7, CPLX1, IFT46, ELANE, ENC1, CBLB, DSCAM, STMN1, MBTPS1, ADORA2B, MICALL1, PFKFB2, SMARCD1, POU1F1, IFNL3, CDK1, PTGER3, CACNG4, OPRD1, CAMK2D, FMOD, CYP1A1, GOLM2, CUL2, EDNRA, OR52N1, UBE2A, KRTAP26-1, FOXC1, FLRT3, STX11, VAMP2, PLCG1, ITGB7, NRARP, STYK1, AURKA, SMN1, LHB, TAB2, EMB, EPHA4, NOTCH1, WDR35, EIF2S2, CXCL16, CRTAM, CNNM4, SARAF, BAD, PDK1, ELP3, PTPN5, CD40LG, MLXIPL, GCC2, PLCD3, SLC16A3, HLA-DRB1, GFER, BBS7, MRPL2, KCND2, AHCYL1, RERE, SLAMF7, IL33, CHEK2, RGS19, KCNQ2, ENTPD2, NAP1L2, EFNA5, SEMA3F, INPP5A, DOCK11, GPR183, NCOA6, IL10, SLC22A17, USP24, GLS, CLTA, FGD4, TNFSF4, DNAJB6, KMT2A, GAL, FARP1, SYT9, DLG4, SLC9C1, B4GALT1, S1PR2, GAS2L3, IRX2, DPYSL5, RPS27, ROBO1, NOP14, ADAM23, SLC7A5, CHM, DYNLL1, TUFM, SLC7A1, TEC, GLI3, PYDC1, NKAP, FTH1, MARCO, BBS10, COXFA4, ELAPOR1, CIDEB, CHSY3, SHMT1, PTCHD1, TANC1, DDOST, SIN3A, TRIM55, CXCL6, CALM2, PLCD4, LILRB1, PGAM1, NDUFB1, CD109, PRKCE, EPHA2, RBM15, TBCD, GAPDHS, ST6GALNAC6, OPN1MW, NDUFC2, LCE1D, EPHA1, NUCB1, TNFAIP8, FOLR1, CCND1, RAP1B, TSR1, RAN, NHERF1, PRKG2, STXBP1, SLC3A2, LRRTM2, MAP7D1, ST8SIA4, CFLAR, URAD, RNF128, CHMP4A, PURA, KANK1, PTGER4, SEMA4G, SMG5, SOX6, KCNA5, MAP1LC3B, CENPO, PBLD, NFKB2, ART5, TMEM64, UBE2K, UBE2G2, FHOD1, JUN, NEK6, SH2D4A, SPTSSB, TNFRSF10B, CLEC7A, BLOC1S1, INPP5J, ASH2L, GIPC1, PPARGC1A, SH3RF2, HSP90AB1, HACL1, PGF, HES5, KIF3A, ILK, TSG101, CALM1, SLC38A1, ASB1, MTTP, NR6A1, SENP2, CORO1A, FGR, ITIH4, UGT8, DPP4, IMP3, EIF2AK4, IFT38, LATS1, MECR, MAGOH, SCNN1B, SBF2, CXCL9, DHDH, OAS2, DCC, TMPRSS3, AKAP11, LEP, CDC42, PRSS56, HOXA9, FUBP3, ACACB, PIK3R6, SYK, NSMCE2, MBD5, NRAS, PIN4, DGAT1, SVOP, FGFR3, RPL3, MZF1, C4BPA, SFN, PGAM2, GATA3, NPY, PFN1, CDK5R1, PRKACA, PAM16, NDUFA6, CER1, TAF7, SELP, PRNP, TTLL1, PDE4B, TK2, OR1D5, PPP1R13L, PM20D2, KCNIP3, FCER1G, GADD45A, KCNG4, TPR, GNA15, SOHLH2, TRAF6, NRG1, AP3M1, TMEFF2, TRAPPC2, POU2F2, EIF5A2, UBTFL1, CYP26B1, SLC6A11, COL8A2
Column: pone.0200003.s006.txt--Unnamed_218

Paper: PMC6049916 (part 69 of 145)
